Gene lists read by software from the paper's tables and supplementary files (Rummagene). Names were converted to human gene symbols, whatever the organism studied; row order is not kept.

Genes (11): MCM10 SLF1 SGF29 FANCF SHLD1 RNF185 IER5 UVSSA RHNO1 CD58 CIP2A
Column: media-1.xlsx-pairs-Bait

Genes (11): FIRRM FANCM MCM2 MCM3 SMC6 GINS4 TMEM259 POLR2A KAT2A SHLD2 SLX4
Column: media-1.xlsx-pairs-Target

Paper: PMC11030396
